Gene lists read by software from the paper's tables and supplementary files (Rummagene). Names were converted to human gene symbols, whatever the organism studied; row order is not kept.

Genes (162): ARRB1 CRYZ BLMH SUPT16H S100A4 GNL1 AACS HNRNPAB CBX5 RPL34 YWHAE NCAPD2 HNRNPR SPTBN1 DUT PTRHD1 C11orf98 FASN GART CDK11B APEX1 AK6 ANXA1 PSMB1 PARP1 PWWP4 MYADM ELAC2 SLC3A2 RAD23B SRP72 EIF4E SWAP70 FERMT3 CFL1 ADI1 DSTN COA7 HCLS1 SEC23IP ARF4 DNAJC8 CENPV CBFB SRM EIF4H LMNA FABP5 GSTK1 POLR2M XPNPEP1 CNOT9 PML GLOD4 GPHN AKR1B1 CES1 UBL4A RCC2 RANBP9 CTSG GLRX SCAMP2 CPSF1 ANXA5 GALM ARPC5L RPL19 TXNL1 PSME1 GRK2 TBCE AKT2 TSC22D4 FEN1 OGFR CYRIB ARHGAP1 DDX42 H1-5 XPOT BTF3L4 FNBP1 HNRNPUL2 ADSS2 KDM1A FTSJ3 IQGAP1 ICAM3 NUP214 ENO1 GSN ISOC1 AIP GLO1 HARS1 RPL24 MCRIP1 MAGOH TUBB4B DFFA PRKCD MDH1 PPP1R12A SCAMP3 AP2M1 PELP1 FAH USP10 PDHA1 NSUN2 VARS1 GMPS DNAJB1 TRIM25 NRBP1 PNP RAD50 PSMD7 TK1 H2BC18 KIF11 ATP1B3 VPS26B CHID1 TOR1A EIF5 SPTAN1 MYG1 SNRPB HSPA1B CAT NSUN5 CASP3 PHGDH VIM GNS CSK CAD TUBB6 EDC4 ANXA6 DDB1 TIMCC ST13 PDCD4 SAR1B TIPRL MRE11 AHNAK HGH1 HPRT1 SAMHD1 PDCD6 PRKAR2A SMC2 LDHA MED1 G3BP2 RPS5 SCP2 ARHGEF1
Column: 12967_2025_7623_MOESM4_ESM.xlsx-NB4_vs_NB4-EVAsR1-NB4_vs_NB4-EVAsR1

Genes (602): YTHDC1 MAPK14 LCP1 NUP50 SMC3 HMGCS1 DHX16 BOLA2 PHB1 VBP1 CCT6A ARPC4 KDM3B DOCK2 GSTO1 PFN1 TBCE RPL18 TPP2 PTGES3 FLNA PAICS SRSF7 FKBP3 SAR1B DDX21 SERPINB1 GMNN FABP5 CSNK2A1 AP3D1 TBC1D15 HNRNPA3 PNN HMGB1 EHD1 BABAM2 SNX2 RPA3 IDH1 RPL35 HCLS1 ATG3 SNRPC PPCS VPS4B YWHAG RPL27 MRE11 RPL30 PDIA4 UBA6 TRIM28 LMAN2 RPS8 NUCLEOLIN PPIE HNRNPD PKN1 CAMK2G SMYD5 FHL3 NUP214 ACTR3 ELMO1 RPS24 PES1 ERAP1 ATOX1 EIF3I STRBP H1-2 CPPED1 ABHD14B EIF3B EIF4H AAMDC BAG1 DSTN IMPDH1 CCT3 FN3KRP PRG2 HEBP2 NSUN5 DCPH1 LSM8 HK2 WDR1 TLN1 ABCF2 TUBA4A UQCRC1 RPL8 ARF4 RPS14 PTGES2 CTNND1 RAC2 GDI2 HSPB1 PPIA VAC14 MTPN PRKRA AAAS PDLIM1 RETN RPL7 CAPG SET HEXB NQO1 ACTN1 RSL1D1 TKT GPHN HGH1 RPS6KA3 RPS3A B2M CUTA CAT EEF1B2 H1-5 CYRIB STOM CTSG G3BP2 HSPA8 S100A4 RPS27 DDHD1 PCID2 PIK3CD ATP5F1D CBX1 PRPSAP1 MESD CHI3L1 PFKL VASP CRYZ EBNA1BP2 EIF4A2 NACA RPL4 RPL6 GTPBP4 PSMA2 TUBGCP2 PPP3R1 EPS15 HYOU1 IRS2 NSA2 HNRNPC LAMP1 H1-4 TIMM13 MACROH2A1 SNRPE GMFG NDRG1 GON7 SAR1A CROCC ETHE1 PACSIN2 PSME3 RPS19 GPD1L NME2 NAMPT ENSA PHGDH CSTF3 SMN1 NCF4 BCLAF1 PCM1 ADA RTCA RPL3 TUBB4B LYPLA1 ATP5F1A RPS17 CXorf38 YWHAZ PITPNB OPN1MW VAT1 HMGB3 ISOC1 RPL19 IK TALDO1 SSR4 TCP1 ANXA6 PAK2 EIF3L CORO1C KPNA2 LSM6 RPS7 CACYBP TXNDC17 BLVRB EIF3A PABPC4 GINS3 TOM1 SNTB1 KCNAB2 CTSS LDHB TOP2A RPS2 CCT4 RSU1 ARHGDIA RPS28 VIM NOP2 PSMB5 GNS RPL34 MMP13 TK1 SEPTIN1 GRB2 PPP6R3 CLINT1 CALU PPIG TBCD DDX5 NPC2 SMC4 RPL23 TXNRD1 PSME3IP1 EIF2B1 MAX TPM4 PEPD PELP1 VCL MANBA RFC4 GM2A RPL38 NTPCR ADSS2 TIA1 NPEPPS SCP2 ITPA RACK1 NUCB2 SPG11 NPM3 ANXA1 M6PR SUCLG1 APBB1IP SMC2 TBCC MYO1G ATXN10 ACOT7 RPS18 H2AZ2 ADISSP ZFR IDE GABARAPL2 TCERG1 MYO18A IST1 ERP29 MIX23 MARF1 PCBP1 RPL24 CHMP5 RPL27A AKR7A2 ARF5 PSMB8 GDI1 HNRNPH2 CELF2 AATF RPRD1B TBL1XR1 DPYSL2 ANXA11 DGKZ EIF3F NUDT5 HSPA5 H2BC18 ELAVL1 GPI ACAT2 RPIA MYO1F SUCLA2 NSFL1C UBE3A ATP5PD BOP1 EIF4B PDCD6IP GTSF1 ACTN4 PPP5C CTSD NOLC1 GTF2I CSTB GRK2 CORO1A TKFC TMSB10 TSG101 OGT MYDGF KHSRP RILPL2 RPL7A DYNLL2 SNX12 CNN2 SEC23IP RPS13 STAT5A TBC1D5 WARS1 MAGOHB PARP1 PAF1 UBE2K YLPM1 AP3M1 ITGA4 GLO1 EIF3D CST7 RPL13A PDHB SND1 DNASE2 GSTP1 PSPC1 NAA25 NMT1 CFDP1 SH3BGRL TPD52L2 RAD51AP2 ANXA2 PPP3CA KPNA3 CSE1L MAP1LC3B SNRNP200 MVD RPS21 RPL9 RPS4X HNRNPUL1 PRPF38B HSP90AA1 CFL1 ALDOC CDK6 CELF1 TSN ALDH9A1 LIG3 CIAO2B CCT5 CTSB FARSA CA2 DNAJB1 RPL21 EIF3G SRP14 HNRNPDL DIS3 MRTO4 RRS1 CPSF1 RPLP2 PPID RAN EBF3 PPA1 UCHL5 AZU1 AMPD2 SRSF5 SEC24C CNDP2 RPS16 RPL17 MTREX VPS26B EIF4A3 HDLBP RPL23A AK2 SERPINH1 G6PD ETFA NSUN2 UBE2I PLAA QPRT RBM3 TSNAX STARD9 ATP6V1A PTRHD1 RPL13 UBTF HSP90B1 DNAJC7 POFUT1 LUC7L3 LNPEP SH3KBP1 HARS1 GNPNAT1 PSMB1 PYCARD NOP16 GLRX3 PIN1 SART3 DDX1 SCAF4 RPL31 RPSA SH3BP1 EML4 CLTB NCBP1 BCAS2 ALYREF LDHA CCT2 RAB7A MAN2B1 HDAC2 TBCB NDRG3 PRPSAP2 PSMD3 RANBP1 PFKP FTSJ3 RPS15A LAMTOR2 RNH1 DRG1 NENF NUDC TMPO PSAP PGAM1 HSPH1 GLB1 PDXK EIF5B UTP15 PPM1A SPTBN1 HEXA RPL15 ZBTB49 C5 AKR1B1 H2AC25 RBM39 NUP85 EIF5 RBMX VPS33A LMNA PDCD10 RPL28 RPS5 STX7 AASDHPPT SMNDC1 COPG2 PPIH EIF3M TTLL12 ETFB VCP PAFAH1B3 H1-3 CCT7 WBP11 RPL26 RTF1 SKIC8 SMAD2 ISY1 DDX3X RPS29 KLC1 HSPBP1 MRPS23 COTL1 TESC SRP54 ADH5 GNAS S100P GRN DYNC1H1 CLEC11A BUD31 RAVER1 SSB FAU BCCIP RPL18A UBQLN2 GPX4 RPL36 LARS1 RPS9 FH PDCD4 NUP98 CDC37 SMC1A SRM ANP32E RCC2 CCT8 HAT1 PRKCD GSN CNOT1 BRD4 ARSB PSMG1 DCXR ASMTL PPAT ACP1 PLIN3 PLEC RRP1B NSF PSMD11 PRKAR1A SNF8 PSAT1 APRT RPL10A TNPO3 HSPA1B AP2A1 SNRPG HSP90AB1 UGP2 SPTAN1 SAE1 MAP2K1 BROX IMPDH2 MBNL1 FKBP5 PSIP1 ASS1 KIT TTC4 XPO5 SKP1 GSS ANPEP SEC23B PHF6 CES1 COMMD9 NT5C2 MOB1A NAA10 PDCD6 RPLP0 AIP
Column: 12967_2025_7623_MOESM4_ESM.xlsx-NB4_vs_UF-1-NB4_vs_NB4-EVAsR1

Genes (234): MARF1 NSUN5 CWC25 USP4 WDR12 PABPC1 ABCF1 MRPL47 CLPP CANX ATP5F1C XRCC5 HNRNPA2B1 FLNA FTSJ3 CLINT1 UBR7 NAP1L4 STOML2 BRIX1 HCLS1 ACADVL HSPE1 MKI67 HADHA MDH2 DDX21 PML AIP PGAM5 TRIM28 EIF4B NOP56 WASF2 PCM1 LONP1 HSPA1B MBNL1 SNW1 PEA15 HSPD1 SRSF5 ATXN10 ATP1A1 HSPB1 HUWE1 ME2 H4C1 MACROH2A1 ACIN1 PHB1 IMMT BUD31 POLR2B ISOC1 WTAP COA6 LRRC59 RRBP1 ATP5PF SRP72 PDHB PMPCB UBAP2L MRPS23 TPD52L2 SPART EIF4H PIN1 CDK11B NDUFS8 DIMT1 HNRNPA0 CHD4 MRPS34 NOLC1 VCL HNRNPA3 DNAJB11 ATAD3A ACAA2 TRMT112 ATP5F1B FUS RAD50 PRDX3 PAK2 MSH2 FH ACAT1 GSPT1 TRAP1 PHB2 RCC1 DDX39A PRPF6 H3C1 TFAM SLC1A5 RNH1 UMPS MIEN1 SMARCA5 SUCLG1 HNRNPUL2 TYMS PLIN3 USP14 RPN1 CIRBP GRPEL1 DDB1 MAD2L1 HSPA9 MRPL9 XPO5 DNAJC7 METAP1 AHNAK PSIP1 DNAJB1 PRKRA SRSF2 MNDA ARPP19 RRP12 EEF1B2 PARP1 FAM120A HMOX2 LDHA CDK9 FLII TRA2B ALDH18A1 TXLNA ADH5 H1-5 PDE7B EIF4G1 ADD1 RBBP7 IST1 DSTN WDR5 PPAT TMED10 TTLL12 GLUD1 TMSB10 RPL32 DUS3L SLC25A5 CRYZ RBM28 IDH3A UGP2 TNPO3 POLR1C NDUFS3 HSD17B10 CST7 HNRNPH3 ATP1B3 SGTA VPS36 COX4I1 MRPL39 ATP5F1A SH3KBP1 DNM1L VDAC2 PDHA1 MATR3 SWAP70 NCAPH HADHB HES1 TBCC PDCD4 PQBP1 ALDH2 SHMT2 TMPO ARPC4 GSN HADH CNPY3 SRM DLD CSE1L JMJD7 CS SDHA PABPC4 TOP2A PNP HNRNPDL ATP5PO UGGT1 POLD2 ADSL RAB10 ARPC1B PDAP1 ATP5F1D NDUFA5 PUS7 PRMT5 VDAC1 ACAA1 ACAT2 AIFM1 ECHS1 FDFT1 TOP1 TIMM44 TUFM MRPL19 YTHDF2 ARHGEF6 CENPV HNRNPF STK4 VIM HP1BP3 FDPS CTSD SAFB BAZ1B DLST IDH2 NUDT1 PRKDC
Column: 12967_2025_7623_MOESM4_ESM.xlsx-NB4_Control_vs_Ven-ATO-NB4_vs_NB4-EVAsR1

Genes (310): PAK1IP1 RANBP1 POLDIP2 CHD4 CEBPD KPNA4 GSN PTPRC GPI GTF3C4 SNX27 PSMD7 HNRNPDL CS TXLNG GTF2I ZW10 PPIH ACADVL NNT NDUFV2 PPP3CA SACM1L IQGAP2 NOC2L RPAP3 PFDN5 CDC42 ANPEP VPS35 USP10 ATP5F1C QKI RPS14 HNRNPA2B1 NUTF2 UTP20 RWDD1 PSME3 PRDX6 CDK13 UBE3A SRSF2 MACROH2A1 DSTN USP5 THOP1 PGAM5 AIFM1 GTPBP1 TOP2B ROCK2 POMP TIMM50 CHMP5 SMCHD1 PARP1 EIF2D CDC37 PSMB3 DNAJA2 PLIN3 DDX21 MAP4 NOP56 RANBP9 DNMT1 TXNDC12 PSME1 SSR1 MRTO4 SH3KBP1 KPNA2 TMEM33 TCEA1 PDCD4 EEF1B2 CNDP2 TOP2A RPAP1 PUM3 CSK RPL17 HNRNPAB ALDH18A1 NIBAN1 TARDBP ECHS1 GRPEL1 TKT UROD HSD17B10 PNPT1 NUP88 GCN1 COX5B CSE1L GOLGA3 H1-4 DTD1 MARS1 MRI1 PRPS1 LZTS1 CLNS1A TXNDC5 ACAA2 TELO2 ENSA ANXA7 ACAT2 PFKP PITPNA DCAF7 MTHFD2 SRM XPO5 TFAM H2AC25 ATP5F1B H4C1 ATP1A1 H3C1 BID PCM1 ATP5F1D CRYZ MESD COA6 DHPS SNX5 BRIX1 EIF4B LCP1 RFC3 SEC16A DDOST CIAPIN1 GNB1L TRAP1 HMGA1 IDH3A STOM PSMA3 GLO1 LMAN2 PYCR2 SERPINH1 RAD23B SKP1 IDH3G ATP6V0D1 ACP1 EIF4H CAPZB SH3BGRL RPL7L1 DIABLO KCNQ2 FKBP3 KHDRBS1 HES1 PSMG3 SNRPA HPRT1 GCDH VIM RUVBL1 GPKOW SLC38A5 DBR1 FH SMC1A NIPSNAP1 H1-5 PRPF6 H3-7 SUCLA2 USP14 EIF4E RPS5 GLUD1 GPT2 MRPL55 MTPN STOML2 OAT LGALS1 PYCR1 IQGAP1 SNRPD1 PLCG2 QPRT U2AF2 HSPE1 PPP2R1B JMJD6 NANS RBM28 METAP1 GNPDA1 HSD17B4 HSPA9 PPM1G CENPV HPDL SPTBN1 RPL27 HADHB CIAO2B HNRNPR DLD SNAPIN SLC3A2 GDI2 VAPA PPA1 GCFC2 ACAT1 PDHA1 GANAB DNAJC10 IMPA1 HADHA ELAVL1 SDHA TACC1 HSPD1 CLPX CFAP20 NDUFV1 ANXA6 DNAJC3 ATP5PO SMC3 PRDX2 ECH1 MRPL12 DECR1 TOP1 CNN2 PIN1 ATP5F1A NDUFAB1 TXLNA SRSF6 PPIA TXNL1 MRPL27 CDC23 IMMT TIMM8B ATP5PF MRPS34 PNO1 TARS1 TRIO PLEK COMMD9 UBTF RBM3 ETHE1 ARRB1 KHSRP MRPS25 NUP54 RNF181 MDH2 PDAP1 PPID PDS5A ATP6V1A MKI67 RNH1 PDHB AK3 HDHD5 GTPBP4 ABCF1 MNDA NUDC XRCC5 DDX42 ZFR LRRC59 TMSB10 ETF1 DBI RPL32 KIF2C TKFC SHMT2 AHNAK POLR1E IDH2 YTHDF3 YWHAG TIMCC TPD52L2 WBP2 SNRPC KGD4 PGM2 POLR1C IDH3B PBDC1 PRDX3 TUBA4A DLAT HNRNPA1
Column: 12967_2025_7623_MOESM4_ESM.xlsx-NB4-EVAsR1_Control_vs_Ven-ATO-NB4_vs_NB4-EVAsR1

Genes (205): C1QBP BPNT1 GRPEL1 MAZ DECR1 HSPA1B EPS15 PAK2 CRYZ ECHS1 GBE1 P4HA1 ANXA6 PSMD4 CDC73 CLPP EP300 HNRNPA2B1 CALR AZU1 LAMTOR2 PDIA3 TOP2A H1-5 PDIA6 NACA UGGT1 HEXB GLUD1 SELENOF GM2A PSMD14 HSPD1 TRIM28 ADA2 MAN2B1 HARS1 ANPEP COX6B1 NDUFS8 CPSF7 PSTPIP1 AK3 BID HSD17B10 EIF3G DERA PRDX3 EIF4B PCYOX1 PSMD3 ETHE1 ACAA2 DDX19A YLPM1 POLR2B ATP6V1C1 CNDP2 CKAP5 PHB1 NPC2 HEXA PHB2 ATXN10 ETFB CORO7 CDK1 AK2 CORO1A RUVBL1 CTNND1 PDPR TOP2B DST ATP5PO NUDT5 MDH2 GPHN CWC15 HSPH1 STOML2 CDK6 MACROH2A1 OXCT1 ASAH1 MMP13 ATP5PF ERO1A HMGB3 SRSF11 NASP PAFAH1B3 APOBEC3C MYDGF MZB1 PLOD1 RPL14 DIS3 GNB2 CSNK2A1 UFC1 ECH1 HSPE1 COPG1 LAMTOR3 RAD50 NUCB2 ATP5F1A TIAL1 EIF3B RAD23B PABPC1 MAPK14 EIF4G1 STK10 ISOC2 DNAJB11 TRAP1 PRKCSH SOD1 RAC1 NDUFS1 RANBP3 ACTG1 HNRNPU HCLS1 PPIG PSMB2 SLIRP MESD MAX PLOD3 ATP5F1B ERAP1 ATP6V0D1 UCHL5 HNRNPA3 UBAC1 RETN HSPA5 CDV3 VPS36 COLGALT1 ERP29 TPD52L2 MYH10 CSDE1 UBA6 DDX46 HSD17B12 RRM2 PCCB TNPO1 CTBP1 ADA DLD ANXA4 HSP90B1 ATG3 RANBP2 HSD17B4 PRDX4 PPIF ACAT1 HADH DNASE2 BABAM2 SNRPD2 PSMD6 FH ZNF644 DCXR NPEPPS RAVER1 ATXN2L MYH9 PTMS STAT5A NCF4 RECQL ANP32A CNN2 RBM39 MSH2 DENND10 POGLUT3 TAF15 PDIA4 ADGRE5 H3-3A CHID1 HMGCL THRAP3 PABPC4 MPO DDX39A RCN1 P4HB TXNDC5 NDUFS2 SRRM2 STRBP RPL30 PSMA3 YBX1
Column: 12967_2025_7623_MOESM4_ESM.xlsx-UF-1_Control_vs_Ven-ATO-NB4_vs_NB4-EVAsR1

Genes (25): HSPE1 H1-5 GRPEL1 STOML2 TOP2A ATP5PF GLUD1 ACAT1 EIF4B TRAP1 MACROH2A1 MDH2 ATP5F1A ATP5PO HSPD1 HSD17B10 HNRNPA2B1 TPD52L2 FH ECHS1 ACAA2 ATP5F1B DLD PRDX3 CRYZ
Column: 12967_2025_7623_MOESM4_ESM.xlsx-Common_proteins_after_Ven-ATO-NB4_vs_NB4-EVAsR1

Paper: PMC12797632
